Paper: PMC11731732
Source: Rummagene, which extracts columns of genes from supplementary tables. Genes are given as human symbols even where the study used another organism, and not in the table's order.

Column: pone.0313743.s002.docx-0-Target
Genes (59): CYP3A4 AURKA NR3C1 ESR1 MAPT HSP90AA1 HIF1A MAOB SERPINE1 ABCG2 FASN EP300 CYP1A2 AGTR1 CDK2 CASP3 CYP1A1 PPARA IL2 EGFR GSK3B ERBB2 MTOR HDAC1 MET MMP9 IL6 DRD2 PPARG FGF2 ACE BCL2 BCL2L1 AKT1 PTGS2 EIF4E APP MAPK3 MAPK1 MMP2 PDGFRB CDC42 ABCB1 SRC SIRT1 HSPA5 ADRB2 COMT CDK4 JAK2 STAT3 MDM2 PRKACA CYP19A1 ESR2 HMGCR HSP90AB1 RXRA CCND1
